Paper: PMC11577451
Source: Rummagene, which extracts columns of genes from supplementary tables. Genes are given as human symbols even where the study used another organism, and not in the table's order.

Column: CAM4-13-e70413-s007.docx-0-Gene
Genes (14): EZH2, H2AC11, H2AC12, H2AC17, H2AC21, H2BC10, H2BC11, H2BC13, H2BC9, H3C10, H3C13, H3C15, H3C2, H3C7

Column: CAM4-13-e70413-s004.docx-0-Gene
Genes (21): ALDH1A1, ALDH3A1, BPIFA1, BPIFB1, CES1, CLU, CP, CYP4B1, EGR1, F3, FOS, HTN3, ID1, KRT7, LCN2, MUC1, MUC4, MUC5AC, MUC5B, RRAD, SLC44A4
